Paper: PMC11906507
Source: Rummagene, which extracts columns of genes from supplementary tables. Genes are given as human symbols even where the study used another organism, and not in the table's order.

Column: 13258_2024_Article_1611.nxml-Table_4-Interacting_proteins
Genes (10): ATP2B2, USH2A, WHRN, MYO7A, CDHR5, USH1G, USH1C, TMC2, ADGRV1, PCDH15
